Paper: PMC11949244
Gene lists read by software from the paper's tables and supplementary files (Rummagene). Names were converted to human gene symbols, whatever the organism studied; row order is not kept.

Column: NIHMS2025367-supplement-2.xlsx-Sheet1-gene
Genes (749): MLKL ZNF232 OSER1 EAF2 NFAM1 ATP5MGL GPR18 DRAM1 ZNF2 CYSLTR2 OR52N4 C1orf21 C18orf54 CD93 EID3 IL15 SLFN11 CARD16 NFE2 KBTBD4 NUAK2 MRPL55 DCUN1D3 XAF1 GIMAP4 JDP2 SLFN12 SMUG1 B3GALT2 PHF23 GCNT1 GBP3 ATG16L2 FAR1 AIMP1 RNMT MOSPD2 SLC17A5 MS4A4E ZNF200 GPR84 SERPINA1 ATP6V1B2 CSRNP1 TESPA1 MGST2 ABTB2 GBP1 DUSP12 FRAT2 MSANTD4 SANBR KYNU OAS3 ZNF547 C3AR1 CLEC4D SESN1 IFIT3 ZNF682 MRM3 TRIM27 DOK1 OAS2 GIMAP8 CKS2 CASP5 MPZL3 NAGK TSPYL2 CFAP184 GPR141 NR4A2 H1-10 NR4A3 AGBL3 B4GALT5 BRD8 MTMR11 BUD13 CX3CR1 P2RX7 GNRH1 CD300LF MAP2K2 RGR CALHM6 ASPHD2 LYSMD2 CR1 ZSWIM3 TAS2R5 CDC42EP3 CD86 SLC37A2 FGD4 TNFAIP3 ZNF235 COPB2 MRM1 RAB39A HIGD1C SMCO4 MLLT3 HGF CHCHD2 SIRPB2 SLC27A3 SNAPC3 SCARF2 NR1D1 TMEM229B RDX MINPP1 CD1D AP1S2 ZNF117 SMAP2 CACHD1 ALKBH1 LILRA1 IDO1 KCNE3 CEACAM4 TOB2 ZNF81 CASP1 OXER1 HRH4 IL6R SERPINF1 MAP3K8 OAS1 RASGRP4 ZFP36L2 FCRL2 NUCLEOLIN TRIM68 PPM1D ATP6V1A TNFRSF1A TEP1 ZKSCAN7 SLC46A2 MILR1 JMY POFUT4 CD33 ZNF526 TMEM102 INPP1 UBE2T NQO2 GPN3 ERLIN1 RUFY3 IL11 PCBD2 ACSL1 EXOSC4 GPBAR1 HCK MRPL35 PHTF1 GIMAP7 UGGT2 HOXD12 TMOD2 KREMEN1 IL5RA ZFAND2A CHSY1 RSPH4A BCORL1 LDOC1 TSC22D2 DAPP1 RSL24D1 CLDN12 TMEM81 TMEM106A TMEM79 YPEL5 CARD6 SLPI WIPI1 SHROOM1 TLR4 ST3GAL6 TWF1 CD200R1 BATF TRAM1 ETS2 CAPN15 INSIG2 ATP11A ATOSB OTUD1 CHN2 KCNG1 RASSF4 FBN2 KBTBD7 ZNF79 PSTPIP1 SIRPB1 LSM5 SEC61G ASGR2 PIGA CD274 NADK HK3 SIGLEC11 TNFSF15 MTF1 PIK3IP1 CXCL5 KCNJ2 ATP5MC3 WSB1 RARG ST6GALNAC3 IFIH1 STX6 MMP24OS PILRA KMO TNFRSF21 FLVCR2 RRH NR3C2 SLC15A2 COL18A1 MED11 CD1A PLD1 PRICKLE1 HSPH1 DDIT4 FPR2 FBXO32 PTGFRN MANEA FBXO33 TMEM150B AEN ZNF836 FMNL2 TIA1 EPS8 MNDA SPOCK2 MRPL54 RAB3D LRRK2 RLIG1 CYBRD1 MRPS31 SIRAL1 C14orf119 HNRNPU P2RY13 ABTB3 GAB2 LILRA2 RP2 ZNF132 KRTAP19-3 GPR65 H4C6 C4orf33 DNAJA1 PADI2 PTPRS CDC42EP2 EEPD1 HELB MT1E MSANTD2 SMYD5 CHEK1 C1orf74 TBC1D2 WDR41 RNASEL P3H2 ZBTB10 HSBP1L1 WDFY3 HRH2 POLR1F WBP11 MS4A6A TLR5 TP53RK EFNA4 ABCC3 EXPH5 BIRC3 KDM1B TLR1 PTS PNPLA1 H2AC17 OR5B21 MGME1 PELI1 TUBB6 EPHB1 IWS1 KIAA0513 RPS16 RPS21 RCBTB2 SLC45A3 JAG1 ANXA3 IFI44L NUDT4 SUCLA2 KCNJ15 PHGDH GSPT2 SMPDL3A KLF9 IFITM3 ZNF786 H2AC15 HSPA9 ARMC7 STIP1 ARL4A TMEM144 IDH1 H1-2 EEIG1 BUD31 CDA BCAS4 PLBD1 CSF3R CTLA4 TSC22D3 MFSD2A DOCK5 ITPKB SAMD4A HK2 ADPRM INTS7 CSF2RA AHR GCNT2 HIP1R RORC CCR1 PAX5 DHRS9 APBA2 MSRB1 MID2 FAR2 TAMALIN OCIAD2 SERAC1 PLK3 PFKFB4 GDPD3 CISH RHBDF2 SLC9A7 YOD1 ZNF100 SRD5A1 RIOX1 ARRDC3 NRG1 ZNF710 SNRPF CLEC7A KCTD5 KCTD21 NHS TMEM140 GADD45A SNRPE ADRB2 KIAA0930 SLC16A10 ZNF230 CITED4 PLEKHO1 NCBP2AS2 JAML SIGLEC9 HORMAD1 MS4A14 CLEC1A UQCRB CFL2 ZNF691 AVPI1 ECHDC3 SLC23A3 PDCD2 H1-1 ZNF594 CEACAM1 DENND1A PAQR8 RBM38 PYCARD DTNBP1 CCDC59 CDKN2C CHST15 RGS1 SSU72 PYHIN1 CCR4 SUCNR1 KIF13A RPS27 EPHA4 ANAPC10 GOLM1 ZKSCAN4 CAMLG S100Z TAS2R60 SNX18 SESN2 ELAPOR2 NCF2 MITD1 CTTNBP2NL CASP10 IFFO1 CASP4 GATA2 PTGS2 MERTK ZBTB3 LIN7A MTNAP1 EBLN2 TOR4A KLF10 TNFSF14 GCA HIKESHI TRIM69 ZKSCAN3 ANKRD49 TLR7 PTPRE TMEM220 PLK2 PGAP1 IL12A ZNF658 RPL32 HAL MXD1 SAMD9L TIMM17A DUSP4 ZNF385A RNF157 TNFSF10 ENO1 ANKRD50 PLEKHF1 TNFAIP2 ACP3 CLEC12B TAS2R3 GIMAP2 PDE12 COPS8 DUSP6 CD163 AQP9 ZNF136 BPNT1 HSPA6 CLEC12A ADGRE3 NFKBIA DOCK4 PLXNA2 RAD51D ARSK RSKR LILRA3 IFIT2 POLR2K BLVRA SLC12A3 AGFG2 C1QBP CAMK2D SDC3 RNF139 TMED3 HSH2D CD200 ZNF780B KLF11 MEFV ZNF546 TMEM169 MFAP1 YRDC LFNG C2CD2 ATPSCKMT MICB FKBP15 ACOT9 FASLG GOLPH3L CCDC121 COX14 NLRC4 FAS ZNF613 TNFRSF13C YEATS4 KBTBD6 CASS4 CPVL ZNF619 TOMM5 SFMBT1 CD300E RBM43 U2AF1 IL4 TTC9C SLC24A4 GBP4 SECTM1 SLC71A2 LOXL3 GPRASP1 RELB FAIM STAT2 GBP5 IFNL2 MORC3 CEP19 CAPNS2 RPS27L FGD2 DYSF FAM43A ERMN HTATSF1 H2AC21 FZD2 NLRP12 JUND C17orf58 GABARAPL1 ALDH1A1 PSMB5 FCRL5 PYGL THUMPD2 MCTP1 HNMT SIK1 STX3 TRMT1L HDIP1 KCNE1 ZNF860 APAF1 LHFPL2 ZNF709 FAM114A1 SIGLEC14 PFN2 TOGARAM2 ZNF616 COQ2 LAP3 RTP4 BAG1 DNAJB9 TLR6 MSRB2 TMA7 SERPINB2 ZNF555 SIAH1 PER3 CLDND2 CD83 NHSL2 GPA33 ARHGAP26 ZNF175 GIN1 ZNF518A PPP1R10 CTSZ NME8 SLC22A15 LLPH ZNF764 SNX20 FBXO30 AREG NUDCD2 SLCO4C1 ALAS1 CXCR4 ZNF845 DSC1 FFAR2 ZXDA DRC5 APOL6 CDK5R1 METTL21C NPL GCH1 CDC37L1 CAMK4 FAM111A PIM3 MYL12B DPAGT1 TSHZ3 KLF4 TLR8 FRMD4B GINS4 ARL13B MRTO4 CMKLR1 SKAP2 S100A11 RBM47 OR56B1 ADM EDC4 CALHM2 KIFBP STAT1 H3C1 RAB33A TM6SF1 CCDC149 CHI3L1 GEMIN2 TDRD9 KPNA2 IL7 ABI3 MTG2 E2F2 CSNK2A3 MPZL1 ADAMTS5 CD38 STX11 TIMD4 NABP1 IGSF9B CCR2 TAF1A CGAS PTRH2 CNKSR2 MR1 LY96 MS4A7 UFM1 SLC6A12 TRPM2 OSCAR DNAJC30 TEX29 FNDC7 FBXO48 DPYD CDKN1C CPQ TSN CD180 STYXL1 SYF2 EVI5 SH3BP5L CENPV ARL11 DACT1 FBXO9 SIGLEC7 ETF1 ZNF780A BST1 CHCHD1 HOMEZ CPT1A LMNB1 PGBD2 RNF144B E2F5 CD244 DTX3L FGR MEGF9 S100PBP ZNF785 SNX27 SVIP TAS2R4 TRIM25 NRBF2 ENHO RIPK3 CYP1B1 LILRA5 SOX4 VPREB3 KCNQ5 SLC25A44 KCNMB1 SNAI3 ZNF669 JRKL ID3 ZBTB9 RPS28 TMEM60 CXCR6 FCGR2A GCNA GPR68 RUSC2 KLHL15 ASTL
